Paper: PMC11850761 (part 1 of 7)
Source: Rummagene, which extracts columns of genes from supplementary tables. Genes are given as human symbols even where the study used another organism, and not in the table's order.

Column: CTM2-15-e70177-s011.xlsx-AD-Supplementary_Table_S3_Differentially_expressed_genes_in_adenocarcinoma_metastasis_secondary_lung_tumors_neuroendocrine_tumors_and_squamous_cell_carcinoma
Genes (1493): ABCA3, ABCA6, ABCA8, ABCB6, ABCC3, ABCG1, ABI3BP, ABLIM3, ACACB, ACADL, ACKR1, ACKR3, ACKR4, ACOXL, ACP1, ACP5, ACP6, ACSS3, ACTA2, ACTG2, ACTR3, ACVRL1, ADAM12, ADAMDEC1, ADAMTS1, ADAMTS15, ADAMTS8, ADAMTS9, ADAMTSL3, ADARB1, ADCY4, ADCY9, ADGRD1, ADGRE5, ADGRF1, ADGRF5, ADGRG6, ADGRL2, ADGRL4, ADH1B, ADIRF, ADRB1, ADRB2, ADSS1, ADTRP, AFAP1L1, AFF3, AGER, AGR2, AGTPBP1, AGTR1, AGTR2, AHNAK, AIM2, AK4, AKAP12, ALDH18A1, ALDH1A1, ALDH1A2, ALDOA, ALKAL2, ALOX5, ALOX5AP, AMOTL1, ANGPT1, ANGPTL1, ANK2, ANKRD1, ANKRD22, ANKRD29, ANKRD46, ANLN, ANO1, ANO9, ANOS1, ANP32E, ANPEP, ANTXR1, ANXA1, ANXA3, ANXA8, ANXA8L1, AOC1, AOC3, AP1S2, APOBEC3B, APOL3, APOLD1, AQP1, AQP4, AQP9, ARAP2, ARAP3, AREG, ARGLU1, ARHGAP18, ARHGAP24, ARHGAP29, ARHGAP44, ARHGAP6, ARHGAP8, ARHGEF15, ARHGEF26, ARHGEF37, ARHGEF40, ARHGEF6, ARL13B, ARMCX1, ARRB1, ARRDC4, ASPM, ATAD2, ATF3, ATIC, ATP10A, ATP10B, ATP13A4, ATP1A2, AURKA, AXL, B3GALNT1, B3GNT5, BACE2, BAIAP2L1, BASP1, BCHE, BCL2A1, BCL2L15, BDNF, BEX5, BIK, BIRC3, BIRC5, BLNK, BMAL2, BMP2, BMP5, BMPR2, BOLA2, BOLA2B, BRI3BP, BRIP1, BTG2, BTN3A3, BTNL9, BUB1, BUB1B, BZW2, C14orf132, C16orf54, C1GALT1, C1QA, C1QC, C1QTNF7, C1orf116, C1orf162, C1orf198, C1orf53, C2CD4A, C3orf70, C4BPA, C5AR1, C7, C8orf88, CA2, CA3, CA4, CAB39L, CACHD1, CACNA1D, CACNA2D2, CADM1, CALCRL, CALD1, CALM1, CAMK2N1, CAMTA1, CAPN8, CARD16, CASKIN2, CASP1, CASQ2, CASZ1, CAT, CAV1, CAV2, CAVIN1, CAVIN2, CBFA2T2, CBR4, CBX3, CBX7, CCBE1, CCDC102B, CCDC167, CCDC3, CCDC34, CCDC50, CCDC68, CCDC69, CCDC85A, CCDC88A, CCL2, CCM2L, CCN1, CCN2, CCN5, CCNA2, CCNB1, CCNB2, CCND2, CCNE1, CCNE2, CCNL1, CCRL2, CCT3, CD163, CD274, CD300LF, CD300LG, CD302, CD34, CD36, CD47, CD52, CD69, CD74, CD83, CD93, CDC20, CDCA5, CDCA7, CDH17, CDH19, CDH5, CDK1, CDKN1C, CDKN2B, CDKN3, CDO1, CEACAM1, CEBPD, CENPA, CENPE, CENPF, CENPK, CENPS, CENPU, CEP295, CEP55, CES1, CFD, CFL2, CFLAR, CGNL1, CH25H, CHI3L2, CHMP4C, CHN1, CHRDL1, CIMIP1, CITED2, CKMT1A, CKMT1B, CKS1B, CKS2, CLDN10, CLDN11, CLDN18, CLDN3, CLDN5, CLEC12A, CLEC14A, CLEC1A, CLEC3B, CLEC7A, CLIC3, CLIC5, CLU, CNN3, CNPY2, CNRIP1, COA6, COL10A1, COL11A1, COL12A1, COL13A1, COL1A1, COL1A2, COL3A1, COL4A3, COL4A5, COL5A2, COL6A6, COLEC12, COMP, CORO1C, COX20, COX4I2, COX7A1, COXFA4L3, CP, CPA3, CPED1, CR2, CRABP2, CREB3L4, CREB5, CRIM1, CRISPLD2, CRLF1, CRTAC1, CRTAP, CRYAB, CSF2RB, CSF3, CSGALNACT1, CSRNP1, CSRP1, CSRP2, CSTA, CTNNAL1, CTSV, CTTN, CX3CL1, CX3CR1, CXCL12, CXCL13, CXCL14, CXCL16, CXCL2, CXCL3, CXCL5, CYBB, CYBRD1, CYGB, CYP2B6, CYP4B1, CYRIA, CYS1, CYYR1, DAB2, DAB2IP, DAPK2, DCHS1, DCN, DDIT4L, DENND2A, DENND3, DEPDC1, DEPP1, DEPTOR, DES, DHTKD1, DIAPH2, DIXDC1, DKK2, DKK3, DLC1, DLGAP5, DLL1, DMBT1, DMD, DNAJB1, DNAJB4, DNAJC10, DNAJC12, DNASE1L3, DNMT3A, DOCK11, DOCK4, DOCK8, DOK6, DPEP2, DPH3, DPT, DPY19L1, DPYSL2, DRAM1, DSEL, DSG2, DSP, DST, DTL, DTYMK, DUOX1, DUOXA1, DUSP1, DUSP4, DUSP6, DUSP7, E2F8, EBF1, ECM2, ECRG4, ECT2, EDIL3, EDN1, EDNRA, EDNRB, EEF1A1, EFEMP1, EFNA4, EGFL7, EGLN3, EGR1, EGR3, EIF1, EIF4A1, EIF5, ELAPOR2, ELMO1, ELMO3, ELOVL6, EMCN, EML1, EMP1, EMP2, EMP3, ENC1, ENG, ENPP2, ENPP4, ENTPD1, ENTREP1, EOGT, EPAS1, EPB41L2, EPB41L3, EPB41L5, EPCAM, EPHB2, EPHX3, EPN3, EPS8L1, ERBB3, ERG, ERO1A, ESAM, ESCO1, ESRP1, ETS1, ETS2, ETV1, ETV5, EVA1A, EXOSC7, EYA4, EZH2, F2RL1, F8, FA2H, FABP4, FABP5, FADS3, FAM107A, FAM162B, FAM167A, FAM184A, FAM199X, FAM20A, FAM241A, FAM3C, FAM43A, FANCD2, FANCI, FARP1, FAS, FAT3, FAT4, FAXDC2, FBLN1, FBLN5, FBP1, FBXL7, FBXO32, FCER1A, FCER1G, FCGR1A, FCGR2A, FCGR3A, FCGR3B, FCN1, FCN3, FCRL5, FDCSP, FEN1, FER, FERMT1, FERMT2, FEZ1, FGD5, FGF2, FGF7, FGFBP2, FGFR4, FGL1, FGL2, FGR, FHL1, FHL5, FIBIN, FIGNL1, FILIP1, FILIP1L, FKBP11, FLI1, FLNB, FLRT3, FLT1, FMO2, FMO3, FOS, FOSB, FOXF1, FOXM1, FOXP1, FPR1, FRAS1, FRMD3, FRMD4A, FRMD4B, FSTL1, FUT2, FUT8, FXYD1, FXYD6, FYN, FZD4, GAB1, GADD45B, GALE, GALNT18, GALNT3, GALNT7, GAS1, GAS6, GATA2, GATA6, GBP4, GCAT, GCNT3, GDF10, GFOD1, GFPT1, GFRA1, GGCT, GGT1, GGTA1, GGTLC1, GHR, GIMAP1, GIMAP4, GIMAP5, GIMAP6, GIMAP7, GIMAP8, GINS1, GINS2, GJC1, GLDN, GLIPR2, GLT8D2, GMDS, GMFG, GMNN, GNAQ, GNG11, GNG2, GNLY, GOLM1, GPC3, GPD1, GPM6A, GPM6B, GPR146, GPR4, GPR87, GPRASP1, GPRC5A, GPT2, GPX2, GPX3, GPX8, GREM1, GRHL1, GRIA1, GRIP1, GRK5, GRTP1, GSN, GSR, GYPC, GZMB, H1-2, H2AC18, H2AC6, H2AZ2, H2BC21, H2BC4, H2BC5, H2BC7, H3-3B, HABP2, HACD4, HAS2, HBA1, HBA2, HBB, HBEGF, HBG1, HBG2, HCK, HDC, HDGFL3, HECW2, HEG1, HELLS, HES6, HEYL, HGF, HHIP, HIVEP3, HJURP, HKDC1, HLA-DPA1, HLA-DQA1, HLA-DQA2, HLA-DQB1, HLA-DRA, HLA-DRB1, HLA-DRB3, HLA-DRB4, HLA-E, HLF, HMCN1, HMGA2, HMGB3, HMMR, HOOK1, HOXA5, HPCAL1, HPGD, HPGDS, HPS3, HS3ST1, HS6ST2, HSD11B1, HSD17B6, HSDL2, HSPA12B, HSPB8, HYAL1, HYAL2, ICAM1, ICAM2, ICAM4, ID1, ID2, ID3, ID4, IER5L, IFI27, IFIT1, IFIT3, IFIT5, IFNGR1, IFT57, IGF2BP3, IGFBP7, IGSF10, IL18R1, IL1B, IL33, IL33R, IL6, IL6ST, IL7R, INAVA, INHBA, INMT, INPP1, INPP5A, INSIG1, IPO11, IQCJ-SCHIP1, IQGAP3, IRF1, ITGA1, ITGA5, ITGA8, ITGA9, ITGAM, ITM2A, ITPR1, ITPRIP, JAM2, JAM3, JAML, JAZF1, JCAD, JDP2, JPT1, JPT2, JUN, JUNB, JUND, KANK2, KANK3, KANK4, KAT2B, KAZN, KCNAB1, KCNJ15, KCNK1, KCNK3, KCNN4, KCNT2, KCTD12, KCTD15, KDELR2, KDELR3, KDM5B, KDM6B, KDR, KHDC4, KIAA0040, KIF11, KIF14, KIF18B, KIF20A, KIF21A, KIF26B, KIF2C, KISS1R, KL, KLF10, KLF11, KLF13, KLF2, KLF4, KLF6, KLF9, KLHL29, KLK11, KMO, KNL1, KNOP1, KNTC1, KRT15, KRT17, KRT4, KRT8, KRT80, KRTCAP3, LAD1, LAMA2, LAMA3, LAMA4, LAMC3, LAMP3, LAPTM5, LATS2, LAYN, LBH, LCP2, LDB2, LDB3, LDLR, LEPR, LGALSL, LGR4, LHFPL6, LIFR, LIMCH1, LIMS2, LIN7A, LITAF, LMCD1, LMO2, LMO7, LMOD1, LOC102724197, LONRF1, LPAR6, LRCH1, LRCH2, LRRC32, LRRC36, LRRC70, LRRC8C, LRRFIP1, LRRK2, LRRN3, LST1, LTB, LTBP2, LTBP4, LY6K, LYVE1, LYZ, MACF1, MACROD2, MAD2L1, MAFF, MAGED4, MAGED4B, MAGI1, MAGI3, MAL, MAMDC2, MAOB, MAP2, MAP3K20, MAP3K8, MARCKSL1, MARCO, MARVELD3, MATN2, MB, MCAM, MCC, MCEMP1, MCL1, MCM2, MCM4, MCOLN3, MCRIP2, MCTP1, MDK, MDM2, MEF2C, MEGF9, MEIS1, MELK, METRNL, MFAP4, MFSD2A, MGME1, MGP, MID1IP1, MIF, MINDY2, MKI67, MME, MMP1, MMP11, MMP12, MMP19, MMP7, MMP9, MMRN1, MMRN2, MNDA, MNX1, MOB3B, MRC1, MRPL30, MRPS33, MS4A1, MS4A15, MS4A4A, MS4A7, MSI2, MSR1, MSRB3, MSTO1, MT1E, MT1M, MT2A, MTA3, MTARC2, MTFP1, MTURN, MUC20, MUC5B, MVB12B, MXRA7, MYADM, MYC, MYCT1, MYH10, MYH11, MYL9, MYLK, MYOCD, MYRF, MYZAP, N4BP2L1, NAP1L5, NCALD, NCAPG, NCF2, NCKAP5, NDC80, NDNF, NEBL, NECTIN4, NEDD4L, NEDD9, NEGR1, NEK2, NES, NEXN, NFASC, NFATC1, NFIA, NFIB, NFIL3, NFKBIZ, NHSL1, NICOL1, NID1, NIPSNAP1, NKD2, NME1, NOSTRIN, NOTCH4, NPC1, NPNT, NPR1, NPR3, NQO1, NR2F1, NR4A1, NR4A2, NR4A3, NRN1, NRP1, NSD2, NTN4, NTRK2, NUF2, NUP58, NUSAP1, NXF3, OASL, OCIAD2, OGN, OLFML1, OLFML2A, OLFML3, OLR1, OMG, OPTN, OTUD1, OTULINL, P2RY14, P3H2, P3H4, PABPC1L, PAFAH1B3, PAICS, PAIP1, PAK6, PALD1, PALLD, PALM2AKAP2, PALMD, PAPSS2, PAQR5, PAX5, PBK, PBX1, PCDH12, PCDH17, PCDH7, PCDH9, PCDHGA1, PCDHGA10, PCDHGA12, PCDHGA2, PCDHGA3, PCDHGA4, PCDHGA5, PCDHGA6, PCDHGA7, PCDHGA8, PCDHGA9, PCDHGB1, PCDHGB2, PCDHGB3, PCDHGB4, PCDHGB6, PCDHGB7, PCDHGC3, PCDHGC4, PCDHGC5, PCLAF, PCOLCE2, PCSK5, PCYOX1, PDE1C, PDE2A, PDE4B, PDE5A, PDGFRA, PDIA4, PDK1, PDK4, PDLIM2, PDLIM3, PDPN, PDZD2, PDZRN3, PEAK1, PEAR1, PEBP4, PECAM1, PFDN6, PGAP1, PGC, PGM2L1, PGM5, PGR, PHACTR1, PHACTR2, PHLDA2, PHLDB2, PID1, PIEZO2, PIGM, PIGR, PIK3R1, PILRA, PIP5K1B, PKIG, PKNOX2, PKP3, PLA1A, PLA2G1B, PLA2G4C, PLAC8, PLAC9, PLAGL1, PLBD1, PLCB4, PLCE1, PLCXD3, PLEK2, PLEKHH2, PLLP, PLN, PLOD2, PLPP2, PLPP3, PLPP5, PLSCR4, PLXNA2, PMP22, PNPLA6, PODXL, POLR1B, POU2AF1, PPARG, PPAT, PPBP, PPM1H, PPM1K, PPP1R14A, PPP1R15A, PRAM1, PRC1, PRDX4, PRELP, PREX2, PRF1, PRICKLE1, PRICKLE2, PRKCB, PRKCE, PRKCH, PRKG1, PROM2, PROS1, PRR5-ARHGAP8, PSAT1, PSMG3, PTGDS, PTGER4, PTGES, PTGIS, PTGR1, PTGS2, PTK6, PTN, PTPN21, PTPRB, PTPRC, PTPRD, PTPRG, PTPRM, PTTG1, PTX3, PYCR1, QKI, QPCT, RAB11A, RAB11FIP1, RAB15, RAB25, RACGAP1, RAD51AP1, RAI2, RALGPS2, RAMP2, RAMP3, RAP1A, RAPGEF4, RAPGEF5, RARRES2, RASGRF1, RASIP1, RASL12, RASSF2, RASSF8, RBIS, RBMS3, RBP4, RCAN1, RCC1, RCCD1, RECK, REEP1, REEP6, RERG, RETN, RFC4, RFLNB, RFX2, RFX3, RGCC, RGS13, RGS16, RGS17, RGS2, RGS5, RHEX, RHNO1, RHOA, RHOB, RHOJ, RHOQ, RHOV, RHPN2, RMI2, RNASE1, RNF125, RNF144B, ROBO2, ROBO4, ROR1, RORA, RPGR, RPP40, RRAD, RRAGD, RRAS, RRM2, RTKN2, RTN1, RUFY2, RUNDC3B, RUNX1T1, RUNX2, RXFP1, S100A10, S100A2, S100A4, S100A8, S100P, SACK1A, SALL4, SAMD4A, SAMD5, SAMD9L, SAMHD1, SAMSN1, SASH1, SBK1, SCARA5, SCARF1, SCD5, SCEL, SCGB1A1, SCHIP1, SCML1, SCN1A, SCN4B, SCN7A, SCNN1G, SDC1, SDC2, SDF2L1, SEC14L1, SEC63, SECISBP2L, SELE, SELENOP, SELP, SEMA3B, SEMA3G, SEMA4B, SEMA5A, SEMA6A, SEMA6D, SEPTIN10, SEPTIN11, SEPTIN4, SEPTIN8, SERINC1, SERINC2, SERPINB9, SERPINE1, SERPINE2, SERPING1, SERTAD1, SERTM1, SEZ6L2, SFTPA1, SFTPA2, SFTPB, SFTPC, SFTPD, SFXN1, SFXN4, SGCE, SGCG, SGK1, SGK3, SGMS1, SGMS2, SGO2, SH2D3C, SH3BP5, SHANK3, SHE, SHMT2, SHROOM4, SIK2, SINHCAF, SIRPA, SIX1, SIX4, SKP2, SLC11A1, SLC14A1, SLC16A3, SLC18A2, SLC1A1, SLC24A3, SLC25A25, SLC26A2, SLC27A3, SLC2A1, SLC2A14, SLC2A3, SLC31A2, SLC35F2, SLC39A11, SLC39A4, SLC39A8, SLC44A1, SLC44A5, SLC46A2, SLC4A11, SLC5A6, SLC67A1, SLC6A4, SLC6A8, SLC7A11, SLC7A7, SLC8A1, SLCO2A1, SLFN11, SLIT2, SLIT3, SLX4IP, SMAD6, SMAD7, SMAD9, SMARCA2, SMIM22, SMIM41, SMURF2, SNCA, SNRK, SNTN, SNX1, SNX25, SNX30, SOBP, SOCS2, SOCS3, SORBS1, SORD, SOSTDC1, SOX17, SOX4, SOX7, SPAG4, SPAG5, SPARC, SPARCL1, SPDEF, SPINK1, SPMIP6, SPOCK2, SPP1, SPRY4, SPTAN1, SPTBN1, SRD5A1, SRD5A3, SRPK1, SRPX, SRPX2, SSR4, SSTR1, ST6GALNAC1, ST6GALNAC5, STAC, STARD10, STARD13, STARD4, STARD9, STEAP1, STEAP4, STING1, STK26, STK31, STK39, STOM, STON1, STX6, STXBP6, STYK1, SULF1, SULT1C2, SUSD2, SVEP1, SYNC, SYNE1, SYNM, SYNPO, SYNPO2, TACC1, TAGLN, TAL1, TBX2, TBX3, TBX5, TCEAL2, TCEAL7, TCF21, TCF4, TCN1, TDRKH, TENT5B, TFAP2A, TFAP2C, TFB2M, TFEC, TFF1, TFRC, TGFB2, TGFBR2, TGFBR3, THBD, THBS1, THEMIS2, TIE1, TIGD2, TIMCC, TIMM8B, TIMP2, TIMP3, TIPARP, TK1, TLCD1, TLR8, TM4SF18, TM6SF1, TMCC3, TMED3, TMEM100, TMEM106B, TMEM178A, TMEM204, TMEM273, TMEM45B, TMEM47, TMEM74B, TMEM88, TMOD1, TMPO, TMPRSS4, TMT1A, TMT1B, TMTC1, TMTC4, TNFAIP3, TNFRSF17, TNFRSF21, TNFSF10, TNFSF12-TNFSF13, TNFSF13, TNNC1, TNPO1, TNS1, TNS2, TNXB, TOP2A, TOP6BL, TOX2, TOX3, TP53, TPBG, TPPP3, TPSAB1, TPX2, TRHDE, TRIM2, TRIM59, TRIP13, TRPV2, TSPAN12, TSPAN18, TSPAN4, TSPAN5, TSPAN6, TSPAN7, TTC28, TTC39C, TTC9, TTK, TTLL7, TUBB6, TXNDC17, TXNL1, TYMS, TYROBP, UACA, UBE2C, UBE2T, UBFD1, UCK2, UQCC2, USP53, UTP25, UTRN, VAMP3, VAPA, VEGFD, VEPH1, VGLL3, VIM, VIPR1, VSIG4, VSIR, VWF, WASF3, WDR12, WFDC1, WFDC2, WFDC3, WFS1, WIF1, WWC2, XAF1, XDH, XPO1, XPR1, YEATS4, ZBED2, ZBTB16, ZCCHC24, ZDHHC13, ZEB1, ZEB2, ZFP36, ZFPM2, ZNF106, ZNF331, ZNF385B, ZNF423, ZNF468, ZNF587, ZNF677, ZNF692, ZSCAN18, ZSWIM6, ZWINT

Column: CTM2-15-e70177-s011.xlsx-NET-DEGs_of_neuroendocrine_tumors
Genes (914): AAGAB, ABCC6, ABLIM1, ACAP3, ACKR4, ACOT9, ACSL5, ACTL6B, ACVRL1, ADAM28, ADAMTS8, ADARB1, ADCY1, ADCY2, ADCY7, ADCY9, ADGRA3, ADGRF5, ADH1B, ADRA1A, ADRB1, AFF3, AGPAT5, AGTRAP, AHNAK, AJUBA, AK9, AKAP12, AKAP13, ALOX5, ALOX5AP, AMPD2, AMPH, ANG, ANGPT1, ANK2, ANKRD40, ANKRD44, ANKS1A, ANO6, ANTXR2, ANXA1, AOC3, AP3B2, AP3M2, APCDD1, APLP2, AQP1, AQP4, ARAP3, ARHGAP15, ARHGAP18, ARHGDIB, ARHGEF26, ARHGEF6, ARK2C, ARL2BP, ARPIN, ARRB1, ASCL1, ASNS, ASPA, ASTN2, ATAT1, ATF3, ATP13A3, ATP5IF1, ATPSCKMT, AXL, B4GALT1, BEND5, BEX1, BEX2, BHLHE40, BIK, BLVRA, BRD3OS, BRIX1, C11orf71, C17orf100, C1RL, C1orf198, C1orf21, C3AR1, CA12, CA4, CABP7, CACNA1B, CADPS, CAMK1D, CAMK2B, CAND1, CAND2, CAPN3, CAPRIN1, CASP1, CASP10, CAST, CAVIN1, CBX5, CCAR2, CCBE1, CCDC102B, CCDC24, CCDC68, CCDC69, CCL23, CCN1, CD151, CD24, CD37, CD55, CD58, CD74, CD81, CD93, CDH1, CDH11, CDH2, CDH5, CDKL1, CDKN1C, CDO1, CEBPA, CEBPD, CELF2, CELF4, CELSR1, CELSR3, CEP15, CEP41, CEP78, CEP97, CFAP91, CFI, CFLAR, CHPT1, CHRDL1, CIBAR1, CISH, CITED2, CKB, CLDN18, CLDND1, CLEC12A, CLEC14A, CLEC1A, CLEC4A, CLEC7A, CLIC2, CLIC5, CMTM8, CNPY2, CNTN6, CNTNAP2, COA7, COBLL1, COCH, COL13A1, COL4A3, COL4A4, COL6A6, COLEC12, COMT, COQ3, COQ4, COX20, CPM, CPNE8, CPT1C, CPVL, CREG1, CRIM1, CRMP1, CRTAP, CSE1L, CSF2RB, CSTF3, CTDSP2, CTDSPL, CTNNAL1, CTSB, CTSS, CTTN, CXXC4, CYB5A, CYB5R3, CYBRD1, CYS1, CYSLTR1, DAB2, DCAF13, DCX, DDC, DDX60L, DENND3, DENND5A, DHCR24, DHRS3, DIAPH2, DIRAS2, DISP3, DKK2, DLC1, DLG1, DLGAP1, DNAJC10, DNAJC12, DNASE2, DNER, DOCK3, DOCK4, DOCK6, DOCK8, DPP10, DTNA, DUOX1, DUSP1, DUSP6, DUSP7, DUT, DYNLT2, DYNLT2B, DZANK1, EBPL, ECSCR, EDEM1, EDN1, EFCAB14, EFEMP1, EFHC1, EGR1, EID2B, ELAPOR1, ELAVL1, ELAVL4, ELOVL2, EML1, ENO2, ENTREP1, EPAS1, EPB41L2, EPB41L4A, ERBB3, ERG, ERGIC1, ESAM, ESPL1, ETS1, ETS2, EVI2A, EVI2B, EZR, F13A1, FABP4, FAM107A, FAM107B, FAM161A, FAM20A, FAM89A, FANCL, FARP1, FAS, FBLL1, FBLN1, FBLN5, FBLN7, FBXL16, FCGR2C, FCGR3B, FCHO2, FCN1, FERMT2, FEZ1, FFAR4, FGD5, FGF2, FGFR2, FGFR4, FHL1, FKBP3, FLI1, FMO2, FN1, FNIP2, FOXA1, FOXF1, FOXF2, FOXO1, FOXO6, FOXQ1, FPR3, FRMD4A, FRY, FSD1L, FXR1, FZD4, FZD7, G2E3, GABRB3, GAD1, GALNT5, GART, GDAP1, GDE1, GEMIN2, GEN1, GGA2, GGT7, GGTA1, GIMAP2, GIMAP4, GIMAP6, GINS2, GKAP1, GLDN, GLIPR1, GLIPR2, GLS, GLS2, GNAO1, GNG4, GPA33, GPER1, GPR146, GPR157, GPR19, GPR65, GRIP1, GRK5, GSE1, GSN, H2AC25, H2BC21, HAUS1, HAUS6, HAVCR2, HCAR3, HDAC2, HECW2, HEG1, HFE, HIP1, HLA-DPA1, HLA-DQB1, HLA-E, HMGN3, HNMT, HOOK1, HPCAL1, HS2ST1, HSD11B1, HSD17B6, HSF2, HSPA12B, HSPA2, HSPD1, HYAL1, HYCC1, ICA1, ICA1L, ICAM2, ID1, IFI44L, IFIT3, IGSF10, IL15RA, IL17RA, IL18, IL1B, IL1R1, ILK, INSM1, IP6K2, IQGAP1, IRAK1BP1, IRF8, IRX3, ITGA8, ITGA9, ITGB3BP, ITM2A, ITPKB, ITPR1, JAM2, JCAD, JUNB, KANK2, KANK3, KCNE3, KCNH8, KCNJ15, KCNMB2, KDR, KHDC1, KIF1C, KIF21A, KIF5C, KITLG, KLF2, KLF4, KLF5, KLF6, KLHDC9, KLHL27, KLHL5, KLHL6, KLK10, LAMA3, LAMC2, LANCL2, LAP3, LAT2, LATS2, LBH, LCP1, LCP2, LDB2, LDLR, LEPROT, LGI3, LHFPL4, LIMD1, LIN7B, LIPH, LMCD1, LMOD1, LPGAT1, LRATD1, LRP1, LRP10, LRRCC1, LSM5, LURAP1L, LUZP1, LY75, LYN, LYPD1, LYRM4, LYVE1, MACROH2A1, MAGI3, MAGOHB, MANEAL, MAOA, MAP1B, MAP2, MAP3K20, MAP4, MAP6, MAP9, MAPK1, MARCHF1, MARCHF6, MARK1, MATCAP1, MED31, MEF2A, MFAP4, MIB2, MICA, MIX23, MKNK1, MKRN1, MLKL, MMP28, MMRN2, MNDA, MOB3B, MOK, MPHOSPH9, MPZL2, MPZL3, MR1, MRPS30, MS4A4A, MS4A6A, MS4A7, MSI2, MSN, MSR1, MT1F, MTARC2, MYADM, MYCT1, MYD88, MYEF2, MYH10, MYL6B, MYL9, MYO1C, MYO5C, MYOF, MYRF, MYT1, N4BP1, NAA40, NALF1, NAT14, NAV1, NCAM1, NCKAP5, NCOA3, NDRG2, NDUFAF8, NEB, NEDD9, NENF, NEXMIF, NFASC, NFAT5, NFKB1, NFKBIZ, NHSL1, NINJ2, NKD2, NLRC4, NME1, NOD2, NOL4, NOSTRIN, NOTCH2, NOVA1, NPR1, NPR3, NR4A1, NRCAM, NRXN1, NSD3, NSG1, NTAQ1, NUP210, NUP62CL, OASL, OCLN, OGDHL, OLFML1, OLFML3, ONECUT2, OPA1, OPRK1, ORC4, ORC5, OSCAR, OSMR, OSTF1, OTUD1, OVOL2, OXCT1, P2RX7, P2RY13, PABIR2, PABPN1, PACC1, PACRGL, PAG1, PAIP1, PALMD, PAPSS2, PARD3B, PARVA, PCDH12, PCGF3, PCLO, PCNX2, PCSK2, PDCD6IP, PDE4A, PDLIM2, PDLIM3, PDPN, PDZD2, PEAK1, PECAM1, PGC, PHACTR2, PHC1, PHF11, PHF20L1, PHF6, PHIP, PIAS2, PIGR, PJVK, PKM, PKNOX2, PLA1A, PLA2R1, PLAAT1, PLAGL1, PLBD1, PLOD2, PLPP3, PLPP5, PLXDC2, PM20D2, PMP22, POLB, POLR2D, PON1, PPA1, PPFIBP1, PPL, PPM1E, PPP1R15A, PPP1R3E, PPP2R2C, PPP4R3B, PRDM16, PREX1, PRICKLE1, PRKCA, PRKCB, PRKCH, PROS1, PROX1, PSAP, PTGER4, PTPN22, PTPRB, PTPRC, PTPRE, PTPRN2, PXDC1, PYGL, QKI, QSOX1, QSOX2, R3HDM1, RAB11FIP1, RAB26, RAB27A, RAB31, RAB32, RAB6B, RAC2, RAD51C, RALB, RASGEF1B, RASGRF1, RASIP1, RASSF2, RASSF3, RBM15, RBMS1, RBMS2, RBMS3, RBP4, RBPMS, RET, RETN, RETSAT, REXO2, RFC3, RFTN1, RGCC, RGS17, RGS19, RGS7, RHOA, RHOJ, RILPL2, RIMS2, RIN2, RIPPLY2, RMI1, RNF125, RNF130, RNF144B, RNF149, RNF183, RNF41, RNFT2, ROBO4, ROR1, ROS1, RPA3, RPRD1A, RPS6KA6, RSAD2, RTKN2, RUNDC3A, RXFP1, RXRA, S100A8, S1PR1, SAMD4A, SAMD5, SAMD9L, SAMHD1, SASH1, SBSPON, SCAF11, SCAMP5, SCARF1, SCD, SCG3, SCGB2A1, SCN2A, SCN3A, SCN8A, SELENBP1, SELENOP, SELP, SEMA5A, SERINC5, SEZ6L, SFXN1, SFXN4, SGCG, SGK1, SH2B3, SH2D3C, SH2D4A, SH3BP5, SH3GL2, SHC2, SHC3, SHROOM4, SINHCAF, SIRPA, SIX4, SLC15A2, SLC16A4, SLC16A5, SLC1A4, SLC22A3, SLC25A14, SLC25A43, SLC33A1, SLC38A1, SLC39A6, SLC40A1, SLC43A3, SLC44A2, SLC46A2, SLC4A4, SLCO2A1, SLCO2B1, SLCO5A1, SLFN5, SLIT2, SLIT3, SLX4IP, SMAD7, SMAGP, SNAP23, SNAP25, SNAPC3, SNRPE, SNTB1, SNTG2, SNX1, SNX25, SNX33, SOBP, SOWAHC, SP4, SPAG16, SPATA13, SPNS2, SPON1, SPRY2, SPTBN1, SQOR, SRD5A1, SRGN, SRPRB, SRPX, SRSF1, SRXN1, SSH2, ST18, ST3GAL1, ST3GAL5, ST8SIA3, STAT3, STEAP4, STK17A, STN1, STOM, STRBP, SUB1, SULT4A1, SUSD2, SV2A, SVEP1, SVIL, SWAP70, SYNE1, SYT11, SYT4, TACC1, TANC1, TBC1D4, TCF21, TEK, TENM1, TENM4, TEP1, TET1, TFDP1, TFPI, TGFBR2, TGFBR3, TGM2, THBD, THSD4, TIE1, TIGD7, TIMM8B, TIMP2, TIMP3, TIPRL, TJP1, TLCD2, TLN1, TLNRD1, TLR1, TLR2, TLR3, TLR4, TLR7, TM4SF1, TMBIM1, TMED8, TMEM139, TMEM178B, TMEM243, TMEM63A, TMEM63C, TMEM67, TMEM74, TMEM98, TNFRSF25, TNFSF10, TNFSF12, TNPO1, TNS1, TNS3, TOB2, TOX3, TP53BP1, TPD52L1, TPH1, TPM4, TPP1, TREM1, TRHDE, TRIM16, TRIM21, TRIM22, TRIM5, TRIM6, TRIOBP, TRIT1, TSFM, TSPAN12, TSPAN18, TSPAN4, TSPO, TSPYL5, TTC28, TUBB2B, UBE2QL1, UCHL1, UCK2, UQCC6, USP37, UTRN, UXS1, VEPH1, VGLL3, VIM, VRK1, VSTM4, WASF1, WDR1, WDR5B, WFDC1, WWC3, WWTR1, XAF1, XPO1, YAP1, YBX3, ZC3H8, ZCCHC17, ZDHHC13, ZDHHC3, ZEB2, ZFP36, ZFP36L2, ZKSCAN1, ZNF135, ZNF24, ZNF260, ZNF292, ZNF300, ZNF302, ZNF320, ZNF366, ZNF385B, ZNF451, ZNF462, ZNF692, ZNF711, ZNF721, ZNF736, ZNF782, ZNF789, ZNF827, ZRANB3, ZSCAN30

Column: CTM2-15-e70177-s011.xlsx-MT-DEGs_of_metastatic_tumors
Genes (1478): A2M, AADAC, AASS, ABCA6, ABCA8, ABCB6, ABCC3, ABHD12, ABHD13, ABHD2, ABHD5, ABI3BP, ABLIM1, ACADL, ACADSB, ACER3, ACKR1, ACKR4, ACSL3, ACSL5, ACSS3, ACTR3, ACVR1, ACYP2, ADAM10, ADAM12, ADAM17, ADAMTS8, ADAMTSL3, ADARB1, ADCY3, ADCY9, ADD3, ADGRD1, ADGRF5, ADGRG6, ADGRL2, ADH1B, ADIRF, ADRA1A, ADRB1, ADRB2, ADTRP, AFF3, AGBL1, AGER, AGO4, AGR3, AGTPBP1, AGTR1, AHCYL2, AHNAK, AIG1, AKAP13, AKIRIN1, AKR1C1, AKR1C2, AKTIP, ALCAM, ALDH18A1, ALDH1A1, ALDH2, ALDH3A2, ALDH6A1, ALOX5, ALOX5AP, AMOTL1, ANGPT1, ANGPTL1, ANKRD29, ANKRD44, ANKS1A, ANOS1, ANTXR2, ANXA3, AOC3, APIP, APLP2, APOOL, APPL1, AQP1, AQP4, ARAP2, ARAP3, ARFGAP1, ARFGEF3, ARGLU1, ARHGAP18, ARHGAP20, ARHGAP24, ARHGAP28, ARHGAP44, ARHGAP5, ARHGEF26, ARHGEF6, ARID5B, ARIH1, ARIH2, ARL11, ARL13B, ARLN, ARMCX1, ARMCX4, ARRB1, ARSB, ASAH1, ASF1A, ASPM, ATAD2, ATOH8, ATP10A, ATP11A, ATP13A4, ATP5MG, ATP5PB, ATP6V1A, ATP8B2, ATXN3, AUNIP, AURKA, AURKAIP1, AZI2, B3GALNT1, B3GALT5, B3GNT2, B3GNT7, B4GALT1, B4GALT7, BAG2, BBIP1, BCAP29, BCOR, BDNF, BEX4, BICD2, BIRC5, BLOC1S6, BLTP1, BLVRA, BMP2, BMP5, BMPR2, BORCS7, BRD10, BTC, BTG2, BTG3, BTNL9, BUB1, BUB1B, C14orf132, C16orf89, C17orf58, C1QTNF2, C1QTNF7, C1S, C1orf116, C1orf198, C4BPA, C5, C5AR1, C6orf120, C7, C9orf72, CA13, CA3, CA4, CAB39, CAB39L, CACNA2D2, CADM1, CADPS2, CALCRL, CAMK2D, CAPN3, CAPN7, CAPZA2, CARD6, CASKIN2, CASP1, CASZ1, CAT, CAV1, CAV2, CAVIN1, CAVIN2, CBX3, CBX5, CCBE1, CCDC126, CCDC137, CCDC50, CCDC68, CCDC69, CCDC85A, CCDC86, CCHCR1, CCN2, CCN5, CCNB1, CCNB2, CCNI, CCPG1, CCRL2, CCSER2, CCT3, CD24, CD300LF, CD300LG, CD36, CD44, CD47, CD52, CD55, CD58, CD59, CD69, CD74, CD83, CD93, CDC14B, CDC20, CDC25C, CDC37L1, CDC42EP3, CDC50B, CDCA2, CDCA3, CDCA5, CDH13, CDH19, CDK16, CDKN1C, CDKN2B, CDO1, CDT1, CECR2, CELF2, CENPF, CENPN, CEP295, CERT1, CFD, CFL2, CFLAR, CGNL1, CHAF1A, CHMP1B, CHP1, CHPT1, CHRDL1, CHTF18, CITED2, CLDN11, CLDN18, CLDND1, CLEC12A, CLEC14A, CLEC4A, CLEC7A, CLIC2, CLIC5, CLIC6, CLIP4, CNKSR2, CNOT4, CNOT6L, CNOT8, CNPY2, CNR1, CNRIP1, CNTN1, COA1, COL11A1, COL13A1, COL14A1, COL18A1, COL4A3, COL4A4, COL5A2, COL6A5, COL6A6, COLEC12, COLGALT2, COX20, COX7A1, COX7B, COXFA4L3, CP, CPA3, CPB2, CPEB3, CPED1, CPM, CPQ, CPSF3, CRBN, CREB1, CREB3L4, CREBL2, CREBRF, CRIM1, CRK, CRTAC1, CSRNP1, CST6, CTHRC1, CTNNA1, CTNNB1, CTSH, CTSO, CTTNBP2NL, CUL3, CXCL12, CXCL17, CXXC5, CYBRD1, CYP2B6, CYP2U1, CYP4B1, CYP4X1, CYRIA, CYS1, CYSLTR1, CYYR1, DACH1, DAPK1, DAPK2, DAZAP2, DCN, DCP1A, DCTN4, DDAH1, DDR2, DDX11, DDX27, DDX39A, DECR2, DENND3, DENND4A, DENR, DEPDC1, DGCR8, DHCR24, DHFR, DHX32, DHX37, DICER1, DIS3, DKC1, DKK3, DLC1, DLG1, DLG5, DMD, DNAAF9, DNAJA1, DNAJB1, DNAJB4, DNASE1L3, DNM3, DNPH1, DOCK11, DOCK4, DOCK9, DOK6, DPEP2, DPH3, DPP3, DPT, DPYD, DRC8, DST, DSTN, DTYMK, DUOX1, DUOXA1, DUSP1, DUSP6, DYNC1LI1, DYNC2I2, ECHDC3, ECM2, ECSCR, EDN1, EDNRA, EDNRB, EEF1A1, EFCAB14, EFCC1, EFEMP1, EGLN3, EID1, EIF1, EIF3F, EIF4E3, EIF4EBP1, EIF4EBP2, EIF5B, EIF6, ELAPOR2, ELOVL5, EMCN, EML1, EML4, EMP1, EMP2, ENPP2, ENPP4, ENTREP1, EOGT, EP400, EPAS1, EPB41L2, EPB41L3, EPB41L5, EPHA4, EPRS1, EPS15, ERAP1, ERG, ERG28, ESF1, ESPL1, ESYT3, ETF1, ETV1, ETV5, EVI5, EXOC5, EXOC6, EXT1, EYA4, EZH2, FAABTP, FABP4, FAM107A, FAM13B, FAM13C, FAM162B, FAM177A1, FAM184A, FAM20B, FAM76A, FANCA, FANCG, FANCI, FAR1, FAS, FAT3, FAT4, FBLN1, FBLN5, FBP1, FBXO3, FBXW11, FCGR2C, FCN1, FEN1, FER, FEZ1, FGF11, FGF2, FGF7, FGR, FHL1, FHL5, FIBIN, FILIP1, FILIP1L, FIP1L1, FKBP11, FKBP3, FKBP7, FLAD1, FLI1, FLRT3, FMO2, FMO3, FMO5, FNIP2, FOS, FOXF1, FOXF2, FOXN3, FOXP1, FPR2, FREM2, FRMD3, FRMD4A, FRY, FST, FXYD6, FYCO1, FYN, FYTTD1, FZD5, FZD7, GAB1, GABARAPL2, GABRB2, GADD45B, GADD45GIP1, GALC, GALNT14, GALNT15, GALNT2, GAMT, GANC, GAPDH, GART, GAS1, GATA6, GCA, GCAT, GDA, GDF10, GEN1, GFER, GFRA1, GGA2, GGTA1, GIMAP1, GIMAP2, GIMAP6, GIMAP8, GINS1, GINS2, GJA1, GJA4, GK, GKN2, GLIPR2, GLRB, GLT8D2, GMFG, GMNN, GNA14, GNAQ, GNG11, GNG2, GNL1, GPA33, GPC3, GPC4, GPD1L, GPM6A, GPM6B, GPR34, GPRC5A, GRB10, GRIA1, GRK5, GSAP, GSN, GSPT1, GSS, GSTM5, GTF2IRD1, GTF3A, GUCY1A1, GUCY1A2, H2AZ2, H3-3B, HACD1, HACE1, HAS3, HBEGF, HDGFL3, HDLBP, HEG1, HELLS, HERPUD2, HGS, HHIP, HIF3A, HIGD1B, HIP1, HIPK1, HIPK3, HJURP, HLA-DPA1, HLA-DQB1, HLA-DRB1, HLA-E, HLF, HM13, HMCN1, HMGXB4, HMMR, HNMT, HNRNPA0, HNRNPA1, HNRNPD, HNRNPLL, HNRNPU, HOOK1, HOPX, HPGD, HPGDS, HSD11B1, HSD17B11, HSD17B4, HSD17B6, HSDL2, HSP90B1, HYCC1, ICAM2, ID1, ID4, IDS, IFIT3, IFNAR1, IFT57, IGF1, IGSF10, IL18R1, IL18RAP, IL1B, IL1R1, IL33, IL6R, IL6ST, IL7R, INAFM2, INMT, INPP1, INPP5A, IP6K2, IQGAP3, IRAK3, IRX2, ITGA1, ITGA4, ITGA8, ITGA9, ITGBL1, ITK, ITM2A, ITM2B, ITPA, ITPR1, ITPRIP, ITSN2, JAK2, JAM2, JAML, JPH1, JUNB, KANK2, KANK3, KAT2A, KAT2B, KBTBD2, KCNAB1, KCNJ15, KCNT2, KDM4B, KDR, KDSR, KIDINS220, KIF14, KIF18B, KIF20A, KIF21A, KIF23, KIF2C, KIF4A, KIT, KITLG, KLF11, KLF2, KLF3, KLF4, KLF9, KLHDC1, KLHL20, KLK11, KLRF1, KNL1, KNOP1, KPNA3, KPNA5, KRT4, LAGE3, LAMA2, LAMP3, LANCL2, LAT2, LBH, LCP1, LDB2, LDLR, LEPR, LGALSL, LGR4, LHFPL6, LIFR, LILRA2, LIMCH1, LIMD1, LIN7A, LMBR1, LMBRD1, LMCD1, LMO2, LMO3, LMO7, LMOD1, LNX2, LPAR1, LPIN2, LPL, LRCH1, LRCH2, LRP6, LRRC36, LRRFIP1, LRRK2, LRRN3, LSAMP, LTA4H, LTBP2, LURAP1L, LYST, LYVE1, LZTFL1, MACROH2A1, MAGI2, MAGI3, MALL, MAMDC2, MAN1A1, MAOA, MAP1LC3B, MAP1LC3C, MAP3K20, MAPRE2, MARCO, MAT2A, MAX, MAZ, MBD4, MBIP, MBNL1, MBOAT1, MCC, MCEMP1, MCL1, MCM7, MDFIC, ME1, MEAK7, MED21, MED31, MEF2A, MEF2C, MEGF9, MEIS1, MELK, METTL1, MFAP4, MFSD2A, MGP, MID1IP1, MID2, MIDEAS, MIF, MIGA1, MIX23, MKI67, MKLN1, MLLT3, MMP11, MMP12, MMP28, MMRN1, MMRN2, MNDA, MOXD1, MR1, MRC1, MRPL12, MRPL55, MRPS16, MRTO4, MS4A2, MS4A4A, MS4A7, MSI2, MSR1, MSRB3, MT1M, MTARC2, MTFP1, MTG2, MTIF2, MTM1, MTMR12, MTRR, MTURN, MVB12B, MXD1, MYADM, MYBL2, MYCT1, MYH10, MYH11, MYL6B, MYL9, MYLIP, MYLK, MYO19, MYO1B, MYO5C, MYO6, MYOCD, MYZAP, MZT2A, N4BP1, N4BP2L1, N4BP2L2, NACA, NACC1, NAT14, NAT9, NAV3, NCAPG, NCF2, NCKAP5, NCOA1, NDC80, NDN, NDNF, NDRG2, NDUFAF8, NEBL, NEDD4L, NEDD9, NEGR1, NEK7, NELFCD, NEXN, NFATC3, NFIA, NFIB, NHERF1, NHS, NHSL1, NHSL2, NIBAN1, NIFK, NINJ2, NIPSNAP1, NIPSNAP3A, NKD1, NKX2-1, NLRP1, NNT, NOAZFP, NOC2L, NOL7, NOP2, NOP56, NOSTRIN, NOTCH2, NPC2, NPNT, NPR2, NPR3, NR2F1, NR2F6, NR3C2, NR4A1, NR4A3, NRROS, NSUN5, NT5C, NT5DC1, NTN4, NTPCR, NTRK2, NUF2, NUSAP1, NXF3, NXPE3, OAS2, OASL, OAT, OCLN, ODF2L, OGFOD2, OGN, OLA1, OLFM1, OLFML1, OLR1, OMD, OPTN, ORC6, OSBPL1A, OSTM1, OTUD1, OTULINL, OXLD1, PA2G4, PABIR1, PABPC1L, PAFAH1B1, PAFAH1B3, PAK1IP1, PALLD, PALMD, PALS1, PAPSS1, PAPSS2, PARD3B, PARP1, PARVA, PBRM1, PBX3, PCBP2, PCDH9, PCDHB16, PCED1A, PCGF5, PCLAF, PCP4, PCYOX1, PDCD11, PDCD6, PDCD6IP, PDE1C, PDE3A, PDE3B, PDE5A, PDIA4, PDK4, PDLIM3, PDPN, PEA15, PEAK1, PEAR1, PEBP4, PECAM1, PELI1, PELI2, PENK, PER1, PER3, PFDN6, PFKFB2, PFKP, PGAP1, PGC, PGM5, PHACTR1, PHACTR2, PHF19, PHF2, PHPT1, PIAS1, PID1, PIEZO2, PIGR, PIGU, PIK3C2A, PIK3R1, PIK3R5, PIP4K2A, PIP5K1B, PJA2, PKHD1L1, PKIA, PKIG, PKM, PLA2G1B, PLAC9, PLAT, PLCB4, PLCE1, PLEKHF2, PLEKHG1, PLEKHH2, PLEKHM3, PLIN3, PLN, PLPBP, PLPP1, PLPP3, PLS3, PLSCR4, PLXDC2, PLXNA2, PMP22, PNISR, PNRC2, PPAT, PPM1A, PPM1D, PPM1K, PPP1R12B, PPP1R14A, PPP1R16A, PPP1R2, PPP2R5A, PPP2R5C, PPP3R1, PPP6C, PRC1, PRCC, PRDM15, PRDM16, PRDM6, PRELP, PRICKLE1, PRICKLE2, PRKAR1A, PRKAR2B, PRKCB, PRKCE, PRKCH, PRKG1, PRMT2, PRNP, PROK2, PRPF19, PRRC2C, PSEN1, PSIP1, PSMD11, PSMD13, PSMD4, PSMG3, PSPH, PTGDS, PTGER2, PTGER4, PTGIS, PTGR3, PTPN13, PTPN21, PTPRB, PTPRC, PTPRD, PTPRE, PTPRF, PTPRG, PTPRO, PTTG1, PURA, PUS1, PXK, PXMP4, PYCR3, QKI, QPRT, QTGAL, QTRT1, RAB11A, RAB11FIP1, RAB11FIP2, RAB14, RAB23, RAB27A, RAB28, RAB8B, RAD9A, RAE1, RALA, RALB, RALGAPA2, RAMP2, RAPGEF2, RAPGEF5, RAPH1, RASAL2, RASGEF1B, RASL12, RASSF2, RASSF3, RASSF9, RBL2, RBM18, RBMS2, RBMS3, RBP4, RCAN1, RCCD1, RDX, RECK, RECQL5, RERG, RETN, RETREG2, REV3L, RFTN1, RGCC, RGMB, RGS13, RGS18, RGS2, RHOA, RHOB, RHOJ, RIPOR2, RMDN2, RMI2, RNASE1, RNASE4, RNASEH2A, RNF11, RNF125, RNF146, RNF182, RNF207, RNF38, RNFT1, ROBO2, ROBO4, ROCK1, ROR1, ROS1, RPS6KA2, RPS6KA3, RRAGD, RRM1, RRM2, RSRC1, RTKN, RTKN2, RUVBL2, RXFP1, S100A3, S100A4, S1PR1, SAC3D1, SAMD5, SAMD9L, SAMHD1, SAP30L, SAPCD2, SATB1, SCARA5, SCARB2, SCARF1, SCD5, SCEL, SCML1, SCN1A, SCN4B, SCN7A, SCNN1G, SCOC, SCPEP1, SDC2, SDR16C5, SEC14L1, SEC22C, SEC62, SEC63, SECISBP2L, SELENBP1, SELENOP, SELL, SELP, SEMA3E, SEMA5A, SENP6, SERINC1, SERINC2, SERINC3, SERTM1, SESTD1, SFTA2, SFTPB, SFTPC, SFXN1, SFXN4, SGCB, SGCE, SGCG, SGIP1, SGK1, SGMS1, SGMS2, SGO2, SH2B3, SH3BGRL, SH3BGRL2, SH3D19, SH3RF2, SHANK3, SHC3, SHE, SHISA2, SHISA3, SHMT2, SHROOM4, SKAP2, SKP1, SLAIN1, SLAIN2, SLC15A2, SLC17A5, SLC1A1, SLC22A15, SLC22A3, SLC24A3, SLC25A13, SLC26A9, SLC2A1, SLC2A5, SLC30A4, SLC31A2, SLC33A1, SLC34A2, SLC35A1, SLC37A4, SLC39A4, SLC39A8, SLC40A1, SLC44A1, SLC46A2, SLC5A3, SLC6A4, SLC6A8, SLC71A1, SLC7A1, SLCO2A1, SLCO3A1, SLCO4C1, SLFN11, SLIT2, SLIT3, SLK, SLX4IP, SMARCA2, SMARCA5, SMC3, SMG5, SMIM14, SMURF2, SNAP23, SNCA, SNRK, SNRNP48, SNTB2, SNX1, SNX12, SNX2, SNX25, SNX3, SNX30, SOCS2, SORD, SORT1, SOS2, SOSTDC1, SOWAHC, SOX12, SOX7, SPAG4, SPAG5, SPARCL1, SPATA13, SPATS2L, SPOCK2, SPRED2, SPRING1, SPRY1, SPRY2, SPTBN1, SRD5A1, SRP72, SRPX, SRSF1, SSBP2, SSH1, ST3GAL5, ST6GALNAC3, STAC, STAM2, STARD13, STARD9, STAT3, STEAP4, STIM2, STING1, STK17A, STK17B, STOM, STON1, STX11, STX12, STX7, STXBP6, STYXL1, SUSD2, SUSD6, SVEP1, SVIL, SYCE1L, SYMPK, SYNC, SYNE1, SYNJ2BP, SYNM, SYNPO2, SYPL1, TAB2, TACC1, TACO1, TAF1D, TAF9B, TAGAP, TAL1, TANC1, TAPT1, TBC1D4, TBC1D7, TBCEL, TBX5, TCEAL1, TCEAL7, TCF21, TCF4, TDG, TDRD10, TDRD7, TEK, TENT5B, TGFB2, TGFBR2, TGOLN2, THBD, THRB, THY1, TIMCC, TIMP2, TIMP3, TJP1, TJP2, TLCD2, TLCD4, TLE4, TLR4, TLR8, TM4SF1, TM6SF1, TM9SF3, TMEM108, TMEM125, TMEM163, TMEM170B, TMEM204, TMEM223, TMEM230, TMEM237, TMEM243, TMEM245, TMEM255A, TMEM256, TMEM273, TMEM39A, TMEM41B, TMEM43, TMEM47, TMEM50B, TMEM9B, TMOD2, TMOD3, TMPRSS2, TMT1A, TNFSF13, TNNC1, TNPO1, TNRC6B, TNS1, TNXB, TOMM40, TOP2A, TOP6BL, TOR1AIP1, TOX2, TPI1, TPSAB1, TPX2, TRAP1, TREM1, TRHDE, TRIL, TRIM36, TROAP, TRPC6, TSC22D3, TSPAN13, TSPAN2, TSPAN3, TSPAN31, TSPAN7, TSPAN8, TSPYL1, TTC28, TTC39B, TTI1, TTLL7, TTN, TWIST2, TXNDC16, TXNIP, TXNL1, TYRP1, UBE2B, UBE2C, UBE2T, UBL3, UBR2, UBR3, UHRF1, UNC13B, UNC5C, UQCC2, UQCC3, USP25, USP38, USP44, USP53, UST, UTP14C, UTRN, VAMP3, VAMP4, VAPA, VEPH1, VGLL3, VIPR1, VKORC1L1, VLDLR, VNN2, VSIG2, VSTM4, VTI1B, WASF3, WBP4, WDR47, WFDC1, WIF1, WLS, WNT2B, WWC2, WWTR1, XDH, XPO1, ZBTB21, ZBTB47, ZC3H14, ZCCHC24, ZDHHC2, ZDHHC3, ZEB1, ZEB2, ZFP36, ZFP36L2, ZFPM2, ZFYVE21, ZHX1, ZMIZ1, ZMYM6, ZMYND11, ZMYND8, ZNF106, ZNF331, ZNF385B, ZNF581, ZNF692, ZNF704, ZWINT
